Paper: PMC7692499 (part 14 of 14)
Gene lists read by software from the paper's tables and supplementary files (Rummagene). Names were converted to human gene symbols, whatever the organism studied; row order is not kept.

Column: 41598_2020_77777_MOESM1_ESM.xlsx-Supplementary_Table_3-Unnamed_933
Caption: The 20**1**  Supplementary tables
Genes (38): UROS, FGF13, PLAT, SF3A3, CDKAL1, TLE3, CDCA2, RRM2, PPP1R8, NUMA1, BCL2L2, TMEM97, IGFBP2, MTF2, ATRX, L1CAM, DLG4, BUB3, ABCD3, ABI1, TSPO, CCR1, HDAC1, ATP6V1E1, ELOA, CHI3L1, NEGR1, EZH1, GABBR1, F2RL1, SLC25A28, CAPZB, STEAP3, TP53, ABCB9, GOT1, RAD54L, RIT1

Column: 41598_2020_77777_MOESM1_ESM.xlsx-Supplementary_Table_3-Unnamed_934
Caption: The 20**1**  Supplementary tables
Genes (33): EPB41, AKR1A1, GOT1, ELOA, DOP1A, PPP1R8, GABBR1, DBT, SMOC1, KCNIP2, GNAI3, DLG4, TYRO3, PTPN6, MTF2, NDUFB8, HS3ST1, SERBP1, IDI1, TMEM97, RIPK2, NLGN2, AAAS, CYCS, IGFBP2, FSTL1, PCLAF, FGF13, UROS, MRTO4, F2RL1, DOCK9, L1CAM

Column: 41598_2020_77777_MOESM1_ESM.xlsx-Supplementary_Table_3-Unnamed_935
Caption: The 20**1**  Supplementary tables
Genes (28): IDI1, TP53, PES1, RICTOR, TUBGCP2, CDCA2, TLE3, NUMA1, BCL2L2, MRTO4, ELOA, FGF13, NLGN2, SCP2, ABCD3, DOP1A, CCR1, UROS, NEGR1, VASP, DTL, COL3A1, WDR37, TYRO3, L1CAM, HDAC1, BUB3, TMEM97

Column: 41598_2020_77777_MOESM1_ESM.xlsx-Supplementary_Table_3-Unnamed_936
Caption: The 20**1**  Supplementary tables
Genes (38): L1CAM, STEAP3, GNAI3, PLAT, NEGR1, CCR1, GCNT2, HEY1, NUMA1, ATRX, RICTOR, SRXN1, HDAC1, IGFBP2, CCNB2, GABBR1, NCOA7, UBE2I, NLGN2, ABCD3, TLE3, MRTO4, BUB3, PCNA, TMEM97, NDUFB8, YWHAB, SERTAD3, EVI5, WDR37, ELOA, BCL2L2, KIF3C, RAD54L, PES1, EPB41, XRCC2, DTL

Column: 41598_2020_77777_MOESM1_ESM.xlsx-Supplementary_Table_3-Unnamed_937
Caption: The 20**1**  Supplementary tables
Genes (33): RER1, SGMS1, PES1, SLC25A28, HEY1, KIF1B, MRTO4, PCLAF, ARHGDIG, CCR1, TYMS, BUB3, HYCC2, ATP6V1E1, CYCS, AAAS, KIF5C, ABCD3, FSTL1, SF3A3, WDR37, CDKAL1, SPRY4, TMEM97, STEAP3, PPP1R8, GOT1, GABBR1, EPB41, BCL10, GABRA3, STAM, DNAJC12

Column: 41598_2020_77777_MOESM1_ESM.xlsx-Supplementary_Table_3-Unnamed_938
Caption: The 20**1**  Supplementary tables
Genes (38): LCAT, WDR37, GCNT2, CDC6, ITPK1, AURKA, E2F7, SLC25A28, CYCS, WASF2, PEF1, MRTO4, BCL2L2, RER1, SCP2, NUMA1, ATP6V0A1, HS3ST1, GNAI3, SGMS1, GABRA3, PABPC4, NEGR1, RIPK2, TYRO3, NCOA7, SRXN1, DTNB, RAD54L, SHC3, RICTOR, BUB3, TMEM97, KIF5C, SPRY4, CCR1, B4GALT2, CDKAL1

Column: 41598_2020_77777_MOESM1_ESM.xlsx-Supplementary_Table_3-Unnamed_939
Caption: The 20**1**  Supplementary tables
Genes (38): DLG5, TLE3, YWHAB, ABI1, ID4, ARHGDIG, CAPZB, PABPC4, PCLAF, GOT1, LCAT, DOCK9, RAD54L, BUB3, L1CAM, WDR37, CCNB2, STAM, ATP6V1H, ELOA, SGMS1, FSTL1, UBE2I, SMC4, ATRX, DBT, F2RL1, ITPK1, GCNT2, FGF13, PTPN6, CHEK1, KCNIP2, BMP2, MRTO4, EVI5, RER1, RBL1

Column: 41598_2020_77777_MOESM1_ESM.xlsx-Supplementary_Table_3-Unnamed_940
Caption: The 20**1**  Supplementary tables
Genes (78): NLGN2, RICTOR, ABI1, CYCS, RIT1, F2RL1, GCNT2, MOV10, KIF18A, RBL1, BCL2L2, HMMR, SHC3, POLQ, AKT2, DTL, FGF13, HEY1, E2F7, CHI3L1, TSPO, ATP6V0A1, BCL10, KCNIP2, PLAT, ATP6V1H, COL3A1, CXCR4, ABCB9, NCOA7, NUMA1, HDAC1, PCLAF, VASP, DOCK9, RBP1, CHEK1, MADD, GOT1, XRCC2, NCSTN, PLK1, BUB3, CCNE1, BIRC5, PCNA, CLP1, CCR1, TMEM97, H2AX, SERBP1, MDK, EPB41, FOXM1, ETHE1, HDAC5, GUCY1A1, NEGR1, PTTG1, ABCD3, STAM, SMC4, L1CAM, DLG5, MDH1, UBE2I, PSMB2, ATRX, STEAP3, GNAI3, DAP, TUBGCP2, DBT, MTF2, RAD54L, PABPC4, NDUFB8, NFYC

Column: 41598_2020_77777_MOESM1_ESM.xlsx-Supplementary_Table_3-Unnamed_941
Caption: The 20**1**  Supplementary tables
Genes (43): HDAC5, POLQ, AURKB, UBE2I, TP53, SF3A3, SMOC1, SERTAD3, POSTN, DST, DBT, NOTCH2, CDCA2, POLR1D, L1CAM, EVI5, CYBB, SGMS1, RAD54L, RIPK2, PSMB2, FGF13, NLGN2, PES1, MAPK8IP2, ABI1, RRM2, NCSTN, MDK, VASP, PCLAF, TYRO3, TGFB1, MAPK9, DOCK9, KIF5C, FSTL1, YWHAB, BUB3, PCNA, AAAS, RER1, XRCC2

Column: 41598_2020_77777_MOESM1_ESM.xlsx-Supplementary_Table_3-Unnamed_942
Caption: The 20**1**  Supplementary tables
Genes (33): DBT, L1CAM, TP53, HR, POLR1D, ARHGDIG, ATP6V0A1, CDCA2, SF3A3, UROS, ABI1, STAM, TGFB1, YWHAB, GOT1, EVI5, ABCD3, NOTCH2, PES1, DOCK9, NUMA1, KCNIP2, RICTOR, DST, MDK, ATRX, HKDC1, GNAI3, B4GALT2, MOV10, PLK1, NLGN2, PLAT

Column: 41598_2020_77777_MOESM1_ESM.xlsx-Supplementary_Table_3-Unnamed_943
Caption: The 20**1**  Supplementary tables
Genes (43): DST, AKR1A1, HS3ST1, RIPK2, VASP, H2AX, TLE3, ELOA, KCNN1, POLQ, FGF13, ATP6V1E1, SGMS1, CHEK1, TRIB1, L1CAM, KIF18A, HKDC1, ATP6V1H, MOV10, LCAT, CDCA2, NCSTN, NLGN2, MRTO4, DBT, SMOC1, GOT1, PCLAF, HDAC1, ID4, HR, TOP2A, CYCS, ABCD3, RAD54L, NOTCH2, E2F7, ITPK1, ARHGDIG, CAPZB, DLG4, TYMS

Column: 41598_2020_77777_MOESM1_ESM.xlsx-Supplementary_Table_3-Unnamed_944
Caption: The 20**1**  Supplementary tables
Genes (48): KCNIP2, DBT, PES1, CHI3L1, ABCD3, SCP2, RBP1, AURKA, KIF3C, L1CAM, TP53, VASP, POLR1D, CCR1, STAM, CYCS, NLGN2, SERTAD3, CDKAL1, PLAT, TUBB, MTF2, ATP6V1E1, AAAS, TLX1, KCNN1, CHEK1, SMOC1, HK2, GOT1, NCOA7, IGFBP2, H2AX, DST, HDAC5, OAT, PTPN6, AKT2, TSPO, AKR1A1, ELOA, GNAI3, BCL2L2, FSTL1, CDCA2, SLC25A28, SF3A3, PSMB2

Column: 41598_2020_77777_MOESM1_ESM.xlsx-Supplementary_Table_3-Unnamed_945
Caption: The 20**1**  Supplementary tables
Genes (33): VASP, GOT1, MDK, DBT, CDCA2, L1CAM, GABBR1, NCOA7, ATP6V1H, NLGN2, DLG4, E2F7, IDI1, ITPK1, NUMA1, HS3ST1, SGMS1, FSTL1, WDR37, ABCB9, LCAT, RAD54L, SERTAD3, NOTCH2, DST, TMEM97, RIPK2, ABI1, PLAT, MRTO4, B4GALT2, XRCC2, TP53

Column: 41598_2020_77777_MOESM1_ESM.xlsx-Supplementary_Table_3-Unnamed_946
Caption: The 20**1**  Supplementary tables
Genes (33): STAM, NLGN2, ITPK1, CCNB2, CDCA2, HDAC5, TMEM97, PES1, CYCS, CHI3L1, NEGR1, PEF1, UROS, SGMS1, GOT1, SCP2, PSMB2, ATRX, L1CAM, WASF2, YWHAB, RABEP1, NOTCH2, DLG4, AAAS, DOCK9, EVI5, PLAT, ELOA, VASP, FGF13, SRXN1, EPB41

Column: 41598_2020_77777_MOESM1_ESM.xlsx-Supplementary_Table_3-Unnamed_947
Caption: The 20**1**  Supplementary tables
Genes (38): ABCD3, CDC6, RER1, HMMR, ATP6V1E1, CDKAL1, DLG4, AAAS, BCL2L2, RAD54L, DOP1A, LCAT, SNAP91, GABBR1, SDC1, ELOA, NOTCH2, L1CAM, GOT1, TP53, BUB3, RIPK2, STAM, PES1, UBE2I, TLE3, HS3ST1, SMOC1, NUMA1, RIT1, B4GALT2, HK2, MTF2, AKR1A1, POLQ, SCP2, MRTO4, TYMS

Column: 41598_2020_77777_MOESM1_ESM.xlsx-Supplementary_Table_3-Unnamed_948
Caption: The 20**1**  Supplementary tables
Genes (48): E2F7, TLE3, SF3A3, PLK1, L1CAM, GABBR1, RER1, ID4, ABCD3, PLAT, CHEK1, TSPO, UROS, NOTCH2, TP53, NLGN2, CDKAL1, IDI1, BUB3, EVI5, BMP2, GOT1, STAM, SHC3, EPB41, RAD54L, DOCK9, CLP1, MOV10, HYCC2, RRM2, SERTAD3, IGFBP2, MRTO4, VASP, F2RL1, WDR37, ABCB9, DBT, POLQ, CYBB, ITPK1, FGF13, STEAP3, HKDC1, HDAC5, RBP1, CAPZB

Column: 41598_2020_77777_MOESM1_ESM.xlsx-Supplementary_Table_3-Unnamed_949
Caption: The 20**1**  Supplementary tables
Genes (28): HS3ST1, CAPZB, ETHE1, RICTOR, F2RL1, BUB3, B4GALT2, NUMA1, PES1, AAAS, UBE2I, ABCD3, GOT1, DTL, TYRO3, CYBB, L1CAM, DLG5, SF3A3, CDCA2, RAD54L, LCAT, ITPK1, BCL2L2, MRTO4, FSTL1, ARHGDIG, HR

Column: 41598_2020_77777_MOESM1_ESM.xlsx-Supplementary_Table_3-Unnamed_950
Caption: The 20**1**  Supplementary tables
Genes (43): BMP2, ABI1, NOTCH2, SMOC1, PPP1R8, STAM, NEGR1, AAAS, PLAT, ETHE1, WDR37, GOT1, KIF3C, ARHGDIG, SRXN1, CDKAL1, BCL2L2, POLQ, UROS, FSTL1, ATP6V1E1, SF3A3, B4GALT2, CLP1, MTF2, ABCD3, BUB3, BCL10, RER1, HDAC1, STEAP3, PCLAF, KIF18A, GABBR1, ABCB9, NLGN2, PCNA, HKDC1, E2F7, TAF12, PSMB2, CDCA2, NCOA7

Column: 41598_2020_77777_MOESM1_ESM.xlsx-Supplementary_Table_3-Unnamed_951
Caption: The 20**1**  Supplementary tables
Genes (58): SERTAD3, TSPO, PLAT, NEGR1, E2F7, HK2, SERBP1, NUMA1, RRM2, ATP6V1E1, XRCC2, MOV10, STAM, EVI5, CCR1, CHEK1, RICTOR, SHC3, KCNIP2, PSENEN, RER1, IGFBP2, BUB3, MAPK9, SLC25A28, HEY1, CCNB2, PPP1R8, ITPK1, ID4, DBT, H2AX, PEF1, NOTCH2, SF3A3, BMP2, HDAC1, TP53, HKDC1, ASPM, GCNT2, EPB41, UROS, BCL10, GOT1, RAD54L, SCP2, CDCA2, POLQ, CYBB, STEAP3, FGF13, HR, RABEP1, L1CAM, ABCB9, ARHGDIG, KIF5C

Column: 41598_2020_77777_MOESM1_ESM.xlsx-Supplementary_Table_3-Unnamed_952
Caption: The 20**1**  Supplementary tables
Genes (33): RIPK2, TGFB1, ABI1, HDAC1, ELOA, TYMS, PPP1R8, CDCA2, MRTO4, B4GALT2, TP53, SLC25A28, PLK1, SERTAD3, NDUFB8, L1CAM, E2F7, TMEM97, DOCK9, BMP2, GABBR1, ATP6V1H, DLG5, DBT, H2AX, KCNIP2, NCOA7, F2RL1, ITPK1, NLGN2, AAAS, DLG4, PLAT

Column: 41598_2020_77777_MOESM1_ESM.xlsx-Supplementary_Table_3-Unnamed_953
Caption: The 20**1**  Supplementary tables
Genes (38): IGFBP2, TGFB1, MAPK8IP2, DTNB, MDK, PES1, SF3A3, DOCK9, SERTAD3, BCL10, BUB3, DBT, HYCC2, FSTL1, SLC25A28, B4GALT2, ATP6V1E1, MTF2, NDUFB8, SCP2, HDAC1, MRTO4, WASF2, STAM, ELOA, POLR1D, SGMS1, CYBB, E2F7, SRXN1, PLK1, VASP, CDC6, NOTCH2, ARHGDIG, HS3ST1, MADD, CYCS

Column: 41598_2020_77777_MOESM1_ESM.xlsx-Supplementary_Table_3-Unnamed_954
Caption: The 20**1**  Supplementary tables
Genes (43): MDK, ABI1, BUB3, FGF13, E2F7, GOT1, F2RL1, CCR1, FSTL1, ATP6V1E1, AKT2, NDUFB8, ARHGDIG, MTF2, WASF2, HEY1, GCNT2, RAD54L, PCLAF, AAAS, CDKAL1, TUBGCP2, PPP1R8, VASP, MRTO4, HS3ST1, RIPK2, RER1, NUMA1, BCL2L2, NCOA7, ELOA, ITPK1, ATRX, STEAP3, GNAI3, XRCC2, DLG5, SLC25A28, DBT, DST, SERTAD3, HDAC1

Column: 41598_2020_77777_MOESM1_ESM.xlsx-Supplementary_Table_3-Unnamed_955
Caption: The 20**1**  Supplementary tables
Genes (38): B4GALT2, PCLAF, NLGN2, L1CAM, DLG5, CAPZB, PPP1R8, DBT, MAPK9, IDI1, GABBR1, SLC25A28, MDK, DOCK9, CYBB, MRTO4, PTPN6, KIF3C, IGFBP2, FGF13, TYMS, PSENEN, TP53, BIRC5, NFYC, PEF1, FSTL1, TMEM97, ABI1, AAAS, ABCD3, ATRX, ITPK1, WDR37, DST, TYRO3, DLG4, EVI5

Column: 41598_2020_77777_MOESM1_ESM.xlsx-Supplementary_Table_3-Unnamed_956
Caption: The 20**1**  Supplementary tables
Genes (38): ABCD3, MRTO4, NOTCH2, HDAC1, AAAS, CYBB, ABI1, HEY1, HDAC5, RAD54L, TP53, ID4, VASP, B4GALT2, BIRC5, PPP1R8, CYCS, SMC4, PTPN6, ITPK1, ELOA, SF3A3, ATRX, DOP1A, MDH1, RRM2, MOV10, GCNT2, HKDC1, HR, TUBGCP2, SCP2, RICTOR, MAPK8IP2, CLP1, DOCK9, AURKA, FSTL1

Column: 41598_2020_77777_MOESM1_ESM.xlsx-Supplementary_Table_3-Unnamed_957
Caption: The 20**1**  Supplementary tables
Genes (28): SMC4, NUMA1, CHI3L1, GABBR1, SGMS1, RAD54L, TLE3, TUBGCP2, FGF13, CDCA2, AKR1A1, EVI5, DOP1A, ITPK1, B4GALT2, AAAS, DBT, BCL2L2, LCAT, GNAI3, SERTAD3, PCLAF, GOT1, ATRX, DOCK9, PPP1R8, MTF2, HDAC1

Column: 41598_2020_77777_MOESM1_ESM.xlsx-Supplementary_Table_3-Unnamed_958
Caption: The 20**1**  Supplementary tables
Genes (38): HR, PCLAF, B4GALT2, FGF13, SPRY4, POSTN, LCAT, ATP6V1E1, EPB41, POLQ, SHC3, SERTAD3, CDKAL1, KCNIP2, IDI1, GCNT2, ABCD3, NLGN2, NEGR1, YWHAB, TGFB1, POLR1D, SRXN1, TUBGCP2, CCNB2, NCOA7, PLAT, PCNA, HS3ST1, DOCK9, MTF2, DBT, F2RL1, UBE2I, ID4, MOV10, GOT1, MAPK8IP2

Column: 41598_2020_77777_MOESM1_ESM.xlsx-Supplementary_Table_3-Unnamed_959
Caption: The 20**1**  Supplementary tables
Genes (28): HS3ST1, NCSTN, SF3A3, B4GALT2, DBT, CDCA2, SMOC1, DTL, HDAC5, BUB3, CCNB2, PPP1R8, GNAI3, NCOA7, LCAT, DNAJC12, XRCC2, RAD54L, POLQ, SGMS1, CHEK1, AURKA, WDR37, NLGN2, L1CAM, HR, KIF1B, MRTO4

Column: 41598_2020_77777_MOESM1_ESM.xlsx-Supplementary_Table_3-Unnamed_960
Caption: The 20**1**  Supplementary tables
Genes (28): MAPK9, ABI1, CYCS, SMOC1, SRXN1, PES1, RICTOR, TP53, AURKA, STAM, NLGN2, ARHGDIG, RABEP1, NEGR1, ABCD3, CDC6, ATP6V1E1, DAP, DTL, NOTCH2, ID4, KCNIP2, NFYC, GNAI3, NUMA1, MRTO4, PCNA, SF3A3

Column: 41598_2020_77777_MOESM1_ESM.xlsx-Supplementary_Table_3-Unnamed_961
Caption: The 20**1**  Supplementary tables
Genes (43): MOV10, GABBR1, SPRY4, ABCD3, NCOA7, TP53, RAD54L, L1CAM, CYCS, ITPK1, DOCK9, CDCA2, H2AX, AURKA, RIT1, MRTO4, ATRX, NUMA1, E2F7, GNAI3, EZH1, AAAS, VASP, ID4, NEGR1, KIF3C, ATP6V1E1, RICTOR, TLX1, HDAC5, HKDC1, DBT, DLG4, ELOA, RRM2, POLQ, NOTCH2, BCL2L2, WDR37, PLAT, NCSTN, BIRC5, DLG5

Column: 41598_2020_77777_MOESM1_ESM.xlsx-Supplementary_Table_3-Unnamed_962
Caption: The 20**1**  Supplementary tables
Genes (43): HR, ID4, MRTO4, HS3ST1, MDH1, SHC3, MOV10, VASP, TP53, RICTOR, EPB41, NLGN2, BUB3, PLAT, TYMS, NUMA1, IGFBP2, HK2, HKDC1, HEY1, NCOA7, RBL1, DLG5, POSTN, MDK, PSMB2, LCAT, PTPN6, KCNIP2, PPP1R8, DLG4, AAAS, FSTL1, ATP6V1H, CYBB, ATP6V1E1, AURKA, SF3A3, GNAI3, CCNE1, ARHGDIG, PLK1, BCL2L2

Column: 41598_2020_77777_MOESM1_ESM.xlsx-Supplementary_Table_3-Unnamed_963
Caption: The 20**1**  Supplementary tables
Genes (43): SF3A3, PLAT, HR, ATP6V1H, CCR1, GOT1, MDK, HK2, GNAI3, SLC25A28, NFYC, CDCA2, TLE3, UBE2I, RABEP1, DLG5, CAPZB, IGFBP2, POLQ, HMMR, MRTO4, BUB3, HKDC1, ATRX, PES1, ABI1, SNAP91, ID4, ATP6V0A1, POLR1D, AAAS, SCP2, CCNB2, TGFB1, BCL2L2, KIF5C, DOCK9, MOV10, ARHGDIG, IDI1, DTL, TYRO3, FSTL1

Column: 41598_2020_77777_MOESM1_ESM.xlsx-Supplementary_Table_3-Unnamed_964
Caption: The 20**1**  Supplementary tables
Genes (33): NEGR1, PTPN6, XRCC2, SCP2, ATP6V1E1, GABBR1, ID4, HR, POLQ, KIF5C, MRTO4, LCAT, HDAC5, CDKAL1, ITPK1, TMEM97, ATRX, CDCA2, BCL10, CCNB2, GOT1, PCLAF, DBT, PLAT, SLC25A28, DTL, FSTL1, HDAC1, ELOA, BUB3, CYCS, DLG5, GCNT2

Column: 41598_2020_77777_MOESM1_ESM.xlsx-Supplementary_Table_3-Unnamed_965
Caption: The 20**1**  Supplementary tables
Genes (38): NEGR1, IDI1, ATP6V1E1, HKDC1, DOP1A, MRTO4, FSTL1, CDCA2, MAPK9, DOCK9, SRXN1, SLC25A28, GOT1, PLAT, RICTOR, GNAI3, NCOA7, TMEM97, SERTAD3, POLR1D, AAAS, CCR1, HR, WDR37, KCNIP2, ID4, DLG4, B4GALT2, HDAC1, POLQ, NUMA1, CDKAL1, KIF3C, NLGN2, TP53, CAPZB, CCNB2, DTL

Column: 41598_2020_77777_MOESM1_ESM.xlsx-Supplementary_Table_3-Unnamed_966
Caption: The 20**1**  Supplementary tables
Genes (28): HS3ST1, KCNIP2, ITPK1, BCL2L2, ELOA, ARHGDIG, SLC25A28, B4GALT2, SF3A3, BMP2, GOT1, BUB3, SHC3, NDUFB8, DBT, L1CAM, DOCK9, RICTOR, SNAP91, TYMS, RIPK2, CDKAL1, NUMA1, IGFBP2, GNAI3, DLG4, TMEM97, SMC4

Column: 41598_2020_77777_MOESM1_ESM.xlsx-Supplementary_Table_3-Unnamed_967
Caption: The 20**1**  Supplementary tables
Genes (48): RAD54L, SCP2, LCAT, WDR37, BUB3, ITPK1, ELOA, DLG4, GNAI3, NCOA7, H2AX, TLX1, FSTL1, CYCS, NEGR1, MRTO4, HDAC1, EVI5, B4GALT2, SF3A3, SGMS1, FGF13, STAM, DST, PLAT, TP53, NUMA1, GUCY1A1, SERTAD3, ABI1, NLGN2, RBL1, DAP, RIPK2, IGFBP2, SHC3, UBE2I, TUBGCP2, NDUFB8, HDAC5, TMEM97, ID4, EPB41, PTPN6, XRCC2, SPRY4, GCNT2, PCLAF

Column: 41598_2020_77777_MOESM1_ESM.xlsx-Supplementary_Table_3-Unnamed_968
Caption: The 20**1**  Supplementary tables
Genes (28): BCL2L2, PLAT, PES1, YWHAB, LCAT, CDC25C, DOCK9, SGMS1, B4GALT2, DNAJC12, ITPK1, MRTO4, BUB3, NEGR1, SRXN1, CHI3L1, IGFBP2, PSMB2, HR, KIF3C, RABEP1, TMEM97, RER1, GOT1, BCL10, CCR1, ARHGDIG, CDCA2

Column: 41598_2020_77777_MOESM1_ESM.xlsx-Supplementary_Table_3-Unnamed_969
Caption: The 20**1**  Supplementary tables
Genes (43): PES1, TGFB1, TMEM97, ATP6V1H, HK2, ABCD3, GNAI3, IGFBP2, ETHE1, TYMS, VASP, TYRO3, DBT, XRCC2, RICTOR, SRXN1, KCNIP2, MOV10, ATP6V1E1, EZH1, RER1, EPB41, YWHAB, SLC25A28, PTPN6, UBE2I, LCAT, SERTAD3, GOT1, NDUFB8, HDAC1, RIPK2, NEGR1, B4GALT2, GUCY1A1, SMOC1, POLQ, CHEK1, DTL, DLG4, BCL2L2, SF3A3, NUMA1

Column: 41598_2020_77777_MOESM1_ESM.xlsx-Supplementary_Table_3-Unnamed_970
Caption: The 20**1**  Supplementary tables
Genes (28): H2AX, ABI1, PLAT, DOCK9, CDCA2, RAD54L, FSTL1, MRTO4, MAPK8IP2, ELOA, HDAC1, FGF13, ITPK1, TLE3, MTF2, SF3A3, TMEM97, TYRO3, GNAI3, RRM2, TP53, AAAS, CYCS, ATP6V0A1, CHI3L1, RABEP1, B4GALT2, PES1

Column: 41598_2020_77777_MOESM1_ESM.xlsx-Supplementary_Table_3-Unnamed_971
Caption: The 20**1**  Supplementary tables
Genes (33): GNAI3, IGFBP2, PTTG1, GOT1, BUB3, ATRX, GCNT2, TLE3, EVI5, L1CAM, CCR1, SGMS1, TMEM97, VASP, PLAT, ATP6V1H, TUBB, ELOA, ARHGDIG, NUMA1, LCAT, IDI1, CAPZB, DOCK9, KCNIP2, NCOA7, B4GALT2, RAD54L, MRTO4, ITPK1, XRCC2, ABCB9, ID4

Column: 41598_2020_77777_MOESM1_ESM.xlsx-Supplementary_Table_3-Unnamed_972
Caption: The 20**1**  Supplementary tables
Genes (48): ATRX, NEGR1, DNAJC12, E2F7, MTF2, NEK2, SPRY4, BUB3, DTNB, ETHE1, RIPK2, RER1, SRXN1, ABCD3, SMC4, UROS, NCOA7, HKDC1, DST, HDAC5, DOP1A, FGF13, PLAT, POLQ, MOV10, L1CAM, NLGN2, PPP1R8, BCL2L2, PES1, DTL, BMP2, TP53, PCLAF, AAAS, ID4, GABBR1, SF3A3, SDC1, EVI5, DOCK9, HR, RABEP1, CHI3L1, CCR1, TLX1, H2AX, DLG4

Column: 41598_2020_77777_MOESM1_ESM.xlsx-Supplementary_Table_3-Unnamed_973
Caption: The 20**1**  Supplementary tables
Genes (53): PLAT, AKT2, HDAC1, SMOC1, EVI5, PSMB2, AURKA, WASF2, YWHAB, ID4, GABBR1, IGFBP2, STAM, HK2, MAPK8IP2, SGMS1, RIPK2, SRXN1, PTPN6, ABI1, AAAS, ELOA, CDKAL1, DLG5, BMP2, EPB41, DOCK9, IDI1, RABEP1, TMEM97, RAD54L, FSTL1, NCOA7, SERTAD3, TLE3, KIF5C, DBT, HS3ST1, CCNB2, BCL2L2, PPP1R8, CLP1, SLC25A28, PES1, BUB3, ABCD3, PCLAF, NLGN2, ETHE1, VASP, NUMA1, HEY1, PEF1

Column: 41598_2020_77777_MOESM1_ESM.xlsx-Supplementary_Table_3-Unnamed_974
Caption: The 20**1**  Supplementary tables
Genes (43): HDAC5, ATRX, HR, NFYC, BCL2L2, SMC4, PES1, ATP6V1H, SRXN1, YWHAB, MAPK8IP2, TP53, RAD54L, HKDC1, GNAI3, SPRY4, CYBB, HK2, TMEM97, GABBR1, DOCK9, FGF13, SGMS1, MAPK9, RER1, ELOA, SHC3, NLGN2, AAAS, ABCD3, CYCS, POLQ, RABEP1, CCR1, TYMS, AKT2, HDAC1, H2AX, UROS, EPB41, DLG5, ATP6V0A1, RRM2

Column: 41598_2020_77777_MOESM1_ESM.xlsx-Supplementary_Table_3-Unnamed_975
Caption: The 20**1**  Supplementary tables
Genes (33): GNAI3, DLG5, BUB3, ASPM, ATRX, ATP6V1E1, CHEK1, CDCA2, POLQ, TMEM97, H2AX, XRCC2, RRM2, PSMB2, PCLAF, NCOA7, MDK, KCNIP2, AAAS, STEAP3, AKR1A1, PLK1, GABBR1, MTF2, NLGN2, STAM, DLG4, TUBGCP2, NEGR1, SERTAD3, NDUFB8, RIPK2, PLAT

Column: 41598_2020_77777_MOESM1_ESM.xlsx-Supplementary_Table_3-Unnamed_976
Caption: The 20**1**  Supplementary tables
Genes (38): SLC25A28, SMC4, ATP6V1H, H2AX, GOT1, ID4, HS3ST1, NCSTN, NLGN2, CCR1, SPRY4, NOTCH2, DTNB, MDK, STAM, HEY1, EZH1, CHI3L1, CYCS, MRTO4, ETHE1, SF3A3, DAP, NUMA1, DOCK9, ITPK1, E2F7, TUBB, GNAI3, ELOA, DBT, DLG4, RAD54L, HK2, KCNIP2, ATP6V1E1, TP53, BUB3

Column: 41598_2020_77777_MOESM1_ESM.xlsx-Supplementary_Table_3-Unnamed_977
Caption: The 20**1**  Supplementary tables
Genes (38): TUBGCP2, E2F7, DLG4, KIF3C, CHEK1, GOT1, HEY1, DOP1A, UBE2I, TMEM97, ATRX, HDAC5, MDH1, HS3ST1, SERTAD3, SPRY4, TSPO, CXCR4, GABBR1, HMMR, TYMS, ABCD3, XRCC2, BCL10, TYRO3, STEAP3, SGMS1, MRTO4, POLQ, AAAS, FSTL1, L1CAM, BCL2L2, RICTOR, CAPZB, ELOA, WDR37, BUB3

Column: 41598_2020_77777_MOESM1_ESM.xlsx-Supplementary_Table_3-Unnamed_978
Caption: The 20**1**  Supplementary tables
Genes (28): RICTOR, ITPK1, DST, EPB41, SMOC1, NEGR1, RER1, CYCS, ATRX, NDUFB8, DLG4, CLP1, BCL2L2, HS3ST1, SGMS1, VASP, UROS, TYMS, SF3A3, TMEM97, B4GALT2, FSTL1, BCL10, GABBR1, XRCC2, PPP1R8, WASF2, CYBB

Column: 41598_2020_77777_MOESM1_ESM.xlsx-Supplementary_Table_3-Unnamed_979
Caption: The 20**1**  Supplementary tables
Genes (43): DOCK9, SGMS1, MOV10, FSTL1, PSMB2, RIT1, HKDC1, IDI1, TYMS, SPRY4, PCLAF, GABBR1, AAAS, MRTO4, CCR1, DLG4, SLC25A28, GUCY1A1, NUMA1, STAM, HDAC1, ABCD3, SF3A3, NFYC, ATP6V1H, ABI1, CLP1, SMC4, ID4, WASF2, CYCS, TYRO3, GCNT2, POSTN, MAPK8IP2, GOT1, CDCA2, BCL10, E2F7, DST, UROS, PES1, TMEM97

Column: 41598_2020_77777_MOESM1_ESM.xlsx-Supplementary_Table_3-Unnamed_980
Caption: The 20**1**  Supplementary tables
Genes (28): TYMS, DOCK9, PSMB2, GOT1, L1CAM, SERTAD3, ARHGDIG, VASP, ELOA, POLQ, DTL, DLG5, BCL2L2, HDAC5, SF3A3, ATP6V0A1, BUB3, RICTOR, UBE2I, LCAT, CDCA2, SMOC1, B4GALT2, PLK1, CDC6, ABI1, FGF13, RIPK2

Column: 41598_2020_77777_MOESM1_ESM.xlsx-Supplementary_Table_3-Unnamed_981
Caption: The 20**1**  Supplementary tables
Genes (43): TUBB, POSTN, RIPK2, EPB41, STEAP3, MRTO4, OAT, BUB3, AAAS, RICTOR, CLP1, ATP6V1H, DLG5, CCR1, BCL2L2, BCL10, ELOA, GNAI3, XRCC2, SLC25A28, POLQ, ATRX, L1CAM, YWHAB, HKDC1, ARHGDIG, STAM, DTL, DTNB, KCNIP2, NDUFB8, SHC3, CCNE1, GOT1, LCAT, SGMS1, SERTAD3, RER1, DOCK9, CAPZB, NUMA1, TYMS, CCNB2

Column: 41598_2020_77777_MOESM1_ESM.xlsx-Supplementary_Table_3-Unnamed_982
Caption: The 20**1**  Supplementary tables
Genes (33): PPP1R8, TUBGCP2, HDAC1, SERTAD3, BMP2, RAD54L, SMOC1, GOT1, TLE3, CDCA2, BCL10, PCLAF, NUMA1, NCSTN, SPRY4, DBT, UBE2I, CYCS, DST, GABBR1, RER1, FGF13, STEAP3, HK2, BUB3, ATP6V1E1, F2RL1, IGFBP2, MRTO4, ASPM, SHC3, GNAI3, EPB41

Column: 41598_2020_77777_MOESM1_ESM.xlsx-Supplementary_Table_3-Unnamed_983
Caption: The 20**1**  Supplementary tables
Genes (28): EZH1, AAAS, SLC25A28, PCLAF, DST, MAPK9, E2F7, SF3A3, NUMA1, ID4, MDK, HR, DLG4, TLE3, DOCK9, TLX1, DAP, CLP1, HKDC1, XRCC2, PLK1, NCOA7, B4GALT2, SNAP91, COL3A1, HDAC1, CDCA2, GNAI3

Column: 41598_2020_77777_MOESM1_ESM.xlsx-Supplementary_Table_3-Unnamed_984
Caption: The 20**1**  Supplementary tables
Genes (38): MRTO4, MTF2, SERTAD3, TGFB1, SF3A3, RBL1, TMEM97, ATP6V1H, HKDC1, HDAC5, CCNB2, TP53, BMP2, CLP1, HEY1, TUBGCP2, B4GALT2, PSMB2, RAD54L, ASPM, HS3ST1, MDK, ABI1, ELOA, ATP6V1E1, AURKA, HR, DTNB, MAPK8IP2, MOV10, HDAC1, DOP1A, VASP, BCL10, IGFBP2, AKR1A1, ABCD3, SHC3

Column: 41598_2020_77777_MOESM1_ESM.xlsx-Supplementary_Table_3-Unnamed_985
Caption: The 20**1**  Supplementary tables
Genes (48): TYRO3, SCP2, HMMR, MOV10, STAM, GOT1, NUMA1, ELOA, BCL2L2, FGF13, SLC25A28, POLQ, HKDC1, LCAT, SNAP91, CHI3L1, ATP6V1E1, GCNT2, F2RL1, BCL10, CDCA2, CLP1, MTF2, L1CAM, ABCD3, ARHGDIG, RICTOR, CDKAL1, HK2, EVI5, BMP2, TYMS, SGMS1, FSTL1, NOTCH2, NEGR1, GNAI3, AAAS, PSMB2, DTL, ID4, RBL1, ABI1, SF3A3, EZH1, IGFBP2, PES1, WASF2

Column: 41598_2020_77777_MOESM1_ESM.xlsx-Supplementary_Table_3-Unnamed_986
Caption: The 20**1**  Supplementary tables
Genes (28): PTPN6, DST, TMEM97, DLG5, ID4, BUB3, FGF13, VASP, KCNIP2, CDCA2, ABCD3, SRXN1, IGFBP2, TUBGCP2, HR, TLE3, CHEK1, BCL10, FSTL1, DLG4, MRTO4, PES1, ATP6V1H, ELOA, B4GALT2, ITPK1, FOXM1, NCOA7

Column: 41598_2020_77777_MOESM1_ESM.xlsx-Supplementary_Table_3-Unnamed_987
Caption: The 20**1**  Supplementary tables
Genes (33): ASPM, PPP1R8, CAPZB, NLGN2, ATRX, ATP6V1E1, CYCS, CENPA, PCLAF, TUBGCP2, XRCC2, DLG4, FSTL1, AKT2, DOCK9, TYRO3, AKR1A1, GABBR1, VASP, DLG5, FGF13, SLC25A28, L1CAM, ABCB9, CCNB2, E2F7, AAAS, SERTAD3, TGFB1, ABI1, DBT, HYCC2, RER1

Column: 41598_2020_77777_MOESM1_ESM.xlsx-Supplementary_Table_3-Unnamed_988
Caption: The 20**1**  Supplementary tables
Genes (38): SRXN1, FSTL1, L1CAM, CAPZB, E2F7, CDC6, HR, DBT, ELOA, ID4, RICTOR, SERTAD3, KIF18A, HS3ST1, TMEM97, EVI5, SLC25A28, CDCA2, GABBR1, NDUFB8, ARHGDIG, DLG5, DNAJC12, SF3A3, ATP6V1E1, ABCD3, TYMS, DLG4, FGF13, NUMA1, PES1, RIPK2, CHEK1, KCNIP2, TLE3, IGFBP2, NCOA7, PLK1

Column: 41598_2020_77777_MOESM1_ESM.xlsx-Supplementary_Table_3-Unnamed_989
Caption: The 20**1**  Supplementary tables
Genes (33): BUB3, GNAI3, AKT2, B4GALT2, TUBGCP2, CDCA2, L1CAM, NCSTN, SRXN1, DST, RAD54L, SF3A3, VASP, ATRX, RBP1, SMOC1, ETHE1, RER1, ABCD3, BMP2, ATP6V1E1, NCOA7, IGFBP2, CDKAL1, NDUFB8, HR, SLC25A28, PLK1, POLQ, CCR1, RIPK2, RICTOR, CYBB

Column: 41598_2020_77777_MOESM1_ESM.xlsx-Supplementary_Table_3-Unnamed_990
Caption: The 20**1**  Supplementary tables
Genes (33): VASP, HS3ST1, GNAI3, PES1, CLP1, HR, POLQ, IGFBP2, BCL2L2, ATP6V1E1, ARHGDIG, AAAS, SF3A3, CCR1, NCOA7, FSTL1, BUB3, CYCS, SMOC1, NEGR1, CDKAL1, DOCK9, NUMA1, E2F7, RIPK2, CYBB, RICTOR, TYMS, NLGN2, PSMB2, PLAT, RRM2, DLG4

Column: 41598_2020_77777_MOESM1_ESM.xlsx-Supplementary_Table_3-Unnamed_991
Caption: The 20**1**  Supplementary tables
Genes (33): NCOA7, NLGN2, CDCA2, SNAP91, CDC6, RIPK2, HDAC1, PCNA, GNAI3, TYMS, SF3A3, GABBR1, NUMA1, AURKA, BUB3, TMEM97, DLG4, TYRO3, TGFB1, MRTO4, DLG5, ATP6V1E1, RAD54L, IGFBP2, PSMB2, SMOC1, DBT, AKR1A1, DOCK9, RRM2, L1CAM, CYCS, POLQ

Column: 41598_2020_77777_MOESM1_ESM.xlsx-Supplementary_Table_3-Unnamed_992
Caption: The 20**1**  Supplementary tables
Genes (48): SHC3, MRTO4, GOT1, WDR37, TYMS, RIPK2, CDCA2, ABI1, DLG5, HKDC1, VASP, RIT1, EVI5, PLAT, SPRY4, UBE2I, DST, RICTOR, RABEP1, TLE3, TYRO3, RRM2, HS3ST1, DTL, POLQ, BCL2L2, MOV10, DNAJC12, NFYC, KCNIP2, KIF3C, GABBR1, TP53, KIF5C, POSTN, BIRC5, SMOC1, CAPZB, ABCD3, SRXN1, XRCC2, SLC25A28, SERTAD3, BUB3, NEGR1, PES1, L1CAM, NCOA7

Column: 41598_2020_77777_MOESM1_ESM.xlsx-Supplementary_Table_3-Unnamed_993
Caption: The 20**1**  Supplementary tables
Genes (28): DTL, CCNB2, ITPK1, TOP2A, NEGR1, NUMA1, ATP6V1E1, ABCD3, BUB3, IGFBP2, ELOA, CAPZB, CYCS, NCSTN, DLG4, XRCC2, BCL2L2, BMP2, SERTAD3, HKDC1, HS3ST1, DOP1A, MRTO4, ASPM, DOCK9, NDUFB8, WDR37, L1CAM

Column: 41598_2020_77777_MOESM1_ESM.xlsx-Supplementary_Table_3-Unnamed_994
Caption: The 20**1**  Supplementary tables
Genes (33): NEGR1, SHC3, SMOC1, DLG4, FOXM1, RICTOR, BCL2L2, STAM, KCNIP2, DBT, ATP6V1H, B4GALT2, SRXN1, HDAC1, LCAT, NLGN2, ABI1, SF3A3, RIT1, TUBGCP2, SPRY4, DOCK9, ABCD3, TGFB1, FGF13, MAPK9, L1CAM, RIPK2, AAAS, NDUFB8, DST, SERTAD3, ATRX

Column: 41598_2020_77777_MOESM1_ESM.xlsx-Supplementary_Table_3-Unnamed_995
Caption: The 20**1**  Supplementary tables
Genes (53): DTNB, RAD54L, DBT, BCL2L2, E2F7, MRTO4, SMC4, HMMR, ID4, AAAS, MDH1, RBL1, PES1, MDK, F2RL1, PLAT, TOP2A, EZH1, BMP2, CDKAL1, TLE3, VASP, KCNIP2, DST, ELOA, HDAC1, SCP2, UROS, ABI1, ARHGDIG, GCNT2, EPB41, PCLAF, CAPZB, POLQ, TP53, TRIB1, ITPK1, DLG4, EVI5, SHC3, ABCD3, SRXN1, HDAC5, SERTAD3, DLG5, NEGR1, DOCK9, SPRY4, GUCY1A1, NDUFB8, SF3A3, BUB3

Column: 41598_2020_77777_MOESM1_ESM.xlsx-Supplementary_Table_3-Unnamed_996
Caption: The 20**1**  Supplementary tables
Genes (33): FGF13, NCOA7, DOCK9, CYCS, HS3ST1, L1CAM, ID4, BCL2L2, PPP1R8, EVI5, MRTO4, XRCC2, IGFBP2, F2RL1, DLG4, TMEM97, AAAS, CAPZB, TGFB1, NUMA1, TSPO, RICTOR, NEGR1, WDR37, MDK, RBL1, IDI1, DST, TP53, DBT, KCNIP2, RAD54L, TUBGCP2

Column: 41598_2020_77777_MOESM1_ESM.xlsx-Supplementary_Table_3-Unnamed_997
Caption: The 20**1**  Supplementary tables
Genes (43): PLAT, TYRO3, KCNIP2, CCNB2, H2AX, EVI5, NCOA7, CAPZB, BCL10, CCR1, CHI3L1, B4GALT2, NUMA1, ELOA, SCP2, DST, HS3ST1, SMOC1, NEGR1, RICTOR, NOTCH2, ABI1, BUB3, PPP1R8, GNAI3, PCLAF, GCNT2, CLP1, MAPK8IP2, CYCS, MDK, MDH1, ATRX, HEY1, CDKAL1, RER1, SERTAD3, WASF2, FSTL1, TUBGCP2, STAM, STEAP3, WDR37

Column: 41598_2020_77777_MOESM1_ESM.xlsx-Supplementary_Table_3-Unnamed_998
Caption: The 20**1**  Supplementary tables
Genes (43): KIF3C, GNAI3, HR, SGMS1, TYMS, RER1, STAM, DBT, RBL1, CLP1, NDUFB8, FSTL1, SHC3, POLQ, PCLAF, CYBB, PLAT, CDKAL1, CYCS, RAD54L, NLGN2, EVI5, ITPK1, TGFB1, ABI1, GCNT2, DLG4, ATP6V1H, NCOA7, BCL2L2, TMEM97, CCR1, GOT1, MDK, NUMA1, SF3A3, VASP, CAPZB, SLC25A28, DOCK9, ELOA, ATRX, TLX1

Column: 41598_2020_77777_MOESM1_ESM.xlsx-Supplementary_Table_3-Unnamed_999
Caption: The 20**1**  Supplementary tables
Genes (28): ATRX, XRCC2, DLG5, PCNA, NUMA1, FGF13, SGMS1, DLG4, MOV10, RAD54L, NLGN2, SHC3, GNAI3, SF3A3, EPB41, CYBB, IDI1, NEGR1, HEY1, VASP, RBL1, MDK, ABI1, KCNIP2, TMEM97, BCL2L2, DBT, STAM

Column: 41598_2020_77777_MOESM1_ESM.xlsx-Supplementary_Table_7-Unnamed_0
Caption: The 20**1**  Supplementary tables
Genes (10): IDH1, IDH2, ATRX, FUBP1, NOTCH1, PDGFRA, CIC, PTEN, EGFR, TP53
